Gene lists read by software from the paper's tables and supplementary files (Rummagene). Names were converted to human gene symbols, whatever the organism studied; row order is not kept.

Genes (18): TSLP IL5 CX3CL1 IL15 IL4 IL10 IL6 IL7 ICAM1 IL13 IL1RN CCL2 IL11 GAPDH IL17A TIMP1 CCL3 CCL5
Column: 12931_2016_465_MOESM1_ESM.docx-0-Gene

Paper: PMC5103479
